Paper: PMC7818314 (part 2 of 2)
Source: Rummagene, which extracts columns of genes from supplementary tables. Genes are given as human symbols even where the study used another organism, and not in the table's order.

Column: ao0c04269_si_002.xlsx-Data_for_Figure_3B-Unnamed_5
Caption: ao0c04269_si_002.xlsx
Genes (643): KDSR, CELF2, BZW1, EPB41L3, CCDC22, CUTA, NCF1, LAMA2, SH3KBP1, SEC11A, IGBP1, APCS, ACOX3, CD48, IARS1, RAB3D, TBC1D15, PLRG1, TRIP12, YAP1, ASPN, DOCK4, JAK1, ABHD12, CLASP2, F5, GMPPA, GAK, MCM3, LZTFL1, AKT1, CD82, SLC25A20, LBP, TCERG1, CLCC1, CUL1, AGAP1, ALDH18A1, CHKB, LTBP2, FBXO2, CGNL1, STEAP3, PAPSS2, MTX1, FCER2, TFAM, SMARCA4, RNASE4, FAM221A, SP110, LAMA5, EIF5B, ASRGL1, DOCK8, PDLIM7, DHRS4, PPM1F, LRPAP1, RPS21, ZC3H4, SMAP1, RPL34, ATG3, GATM, CROT, VPS33A, EIF4G3, AGR2, ASNS, PCK2, APPL2, COX7A2, RNF181, DTX3L, CIRSR, YKT6, BCL2L13, CDH13, BNC1, CPOX, PDE3A, PALS1, SEPTIN10, TOP2A, SNRPD1, CLEC16A, PEX19, TUBA1C, ITPR1, ATP11A, COLEC12, CARS1, SPG11, STS, MIA3, DNAJC7, UACA, MCU, MCM6, GK, ABCF1, TAX1BP3, YES1, SBDS, HMBS, UNC45A, TOLLIP, ACOX1, P2RX4, THY1, ADGRL2, UBL3, EBP, DPP7, COPS8, PBRM1, IGF2R, TSNAX, DDX19A, RCSD1, PYCR2, RCC2, AKR7A2, LPL, NDUFA12, CLPTM1, PPP1R21, COL17A1, MPI, MME, SNRPD3, NCCRP1, CFI, FADD, FAM114A2, HAGH, ECPAS, GAR1, ADPRS, PLBD1, NCK1, PSMD14, SH3GLB1, PRKD2, PRRC1, NDUFB5, FMO3, FSCN1, MAP7D1, LANCL2, XRN2, ATRX, AHCYL2, BANF1, DYNLL2, PSMB5, ZFPM2, GGA1, ERGIC1, CAMK1, PTK2, PABPN1, SEC23IP, WDR43, NUP35, ARPC5L, HDHD2, CRKL, CRYAB, LANCL1, CEP112, PDK3, NHLRC2, GSTT2, OGT, NOMO1, NDUFA7, GOLM1, CD14, ACACA, STK25, PSPC1, RPL15, PCLO, ALDH1L1, CIAPIN1, SNW1, USP47, ACOT8, GFUS, AGA, ENAH, ECSCR, C2, CD177, PRKCG, C8B, CCDC80, GNG5, CNPY2, FKBP3, MTCH1, SF3B6, RBM25, SPECC1, DCAF10, MZB1, RAC2, RPL32, RNF213, PIK3R4, ARHGEF15, LARP7, CTPS1, NIF3L1, CDC42BPB, CAD, ART3, ATP2C1, MCM4, TXNDC17, AP2S1, AASS, TIMM44, SNRPA1, HAL, CEP250, IRAG2, GMDS, ARAP1, USP7, TCN2, ADH7, NUMB, PLSCR4, UBAP2L, GALE, ABLIM1, CNBP, NAAA, S100A4, ARF4, HM13, CUL3, STAU2, CTBS, MRI1, CACNA2D1, EIF4A2, UBTF, UBE2M, GALM, METAP2, BABAM2, TUBB4A, RSPH9, CTSL, H1-3, EIF3K, MYEF2, PPP2R5E, LPCAT3, MAPRE2, GSTM5, KRAS, EIF3I, HEXA, ACP1, ITPR3, MTAP, DOCK2, MGST1, NAPG, RPS24, AGPS, MAP7, PDGFRB, SRSF10, AIP, STAB1, CLEC10A, PLPBP, RER1, MACROD1, TSLIG3A, ITPA, PSME3, TMPO, ACADM, FAAH, RAB11FIP1, CARMIL1, COPG2, BAK1, BPIFA2, PLCB1, WDR5, TMX1, GAP43, CSK, CYBA, TRAPPC3, SERPINB12, CCNY, CNPY3, PRPF3, VPS52, HMGN2, SRSF7, MFGE8, CENPE, SLC38A10, BIRC6, DOCK10, HSPA12A, ZMPSTE24, SPAG9, MYL3, SRP54, HOXC10, NDUFB7, SPN, RP2, ATP6V1G1, PPME1, NDUFB11, PADI4, ATOX1, CLEC1A, VPS25, NDUFS4, STAU1, PRKAR2B, NDUFA2, CASP7, CBR3, SF3B4, SLC25A19, WDR7, DST, ITPR2, ITGAX, TRADD, ACTR1B, STRIP1, CTPS2, UFC1, SH3BGRL3, ARHGEF12, MET, USP39, MYBPHL, SEMA3C, PRPH, CD163, TIMM13, NDUFS6, C8A, ACOT1, ARF6, GEMIN5, MYG1, COA3, HCLS1, UGDH, AKAP8, PRRC2A, FMR1, GSPT1, MAGOH, BAG5, CLTB, SLC25A35, F7, SEPHS1, TBCD, CBX5, GFPT1, RAD23A, PDIA5, ACSS2, MTREX, CTBP1, ENOPH1, MYO1G, MT-ND5, NDUFAB1, ITLN1, RPS6KA1, NFKB1, SGPL1, RBP1, LTBP4, SMARCD2, AKR1E2, CNPY4, GNPDA1, UBA3, PLCG2, PIK3R1, NPNT, DYNC2H1, PRAF2, NOL3, FEN1, DNM1, MTMR12, INPP5D, ABCC3, ACAD8, UNC93B1, SMAP2, ARHGEF6, NPC1, TTLL5, PTPN12, SEC61A1, ATP13A1, SPTLC1, MYO1F, FILIP1L, KPNA6, RRAGB, PPP2CB, DHX29, PDHX, GUSB, COL6A2, CLTA, ZC3H11A, GP1BB, HS2ST1, VMP1, KRT76, PRDX4, TCEA1, CSTF2, HABP2, UBA2, GOLGA5, GPLD1, GUK1, TAF1C, TMED3, BROX, VTA1, RAP2B, B2M, PSAT1, EIF4G2, MAVS, ARHGAP25, CMAS, LAMTOR3, KYNU, SNRPB, HYI, GOLPH3, TMX3, AGO1, UBXN6, METAP1, ANO10, PAIP1, WDR91, LRBA, SNX3, GOLPH3L, HSDL2, JCHAIN, LGALS9, SUCLA2, PF4, DR1, SRM, NUP133, GPD1, CYC1, SH3BP1, PFKFB2, RASGRF1, MPP2, PLPP3, GCDH, FAF1, FAM177A1, GPHN, MANF, UBXN4, SLC9A1, CDC42BPG, PTPRF, PRPS2, PPP1R9B, TBCB, SATL1, CORIN, VSNL1, COMTD1, GAS6, STX4, OSBPL6, CPSF1, RANBP3, SNRPD2, SLC6A14, GCC2, VPS4A, EFEMP2, SUMO2, CHORDC1, SSR1, GPNMB, NAPRT, UBE2I, MUSTN1, ATP5F1D, PGAM2, TMED4, IDE, VAC14, PON2, LYVE1, CEACAM1, TOMM40, CPB2, GET3, EHD3, IAH1, ERO1A, PPM1G, RARS2, KLK1, CSRP3, OSBP, PTGR3, VAPB, PLPP1, ZW10, PRP4K, FECH, RNF214, SNRPB2, DOCK7, EIF4EBP2, PDPN, CSRP2, GMFG, VBP1, ALOX5, MIA2, SYNPO2, RENBP, EIF3F, SYAP1, KPNA2, PPP1R12C, SHE, LAMA1, ACAD9, NEK9, AACS, LPCAT2, EPB41L1, ARPC1A, H3-3A, LAMTOR1, SNRPF, CRYZ, HMOX1, DPM1, CDC42EP4, GOLGA3, TNFAIP8, PRSS8, RABGGTA, MAN2C1, SPARC, RPL35A, STING1, DEGS1, PMPCB, PRG3, UNC13D, SLC1A3, AP1M1, EIF1AX, ALOX5AP, REXO2, STARD13, GOSR2, DYSF, ABRACL, EXOC1, HRAS, SNX12, MICOS13, CDC5L, UGT1A6, UBE2K, ALG2, CLPP, RAD21, NFKB2, ERAP1, LIPA, FBLIM1, CSDE1, MCTS1, DDX39A, A1BG, ANK3, PIGS, SCIN, KIFBP, PLEKHO2, PNN, CNOT1, NUP88, MST1, MCCC1, SHROOM3, RAB9A, TUBB2B, HSPA1L, AHCYL1, PLXNA1, SYK, MAT2A, DDX46, UBB, EIF3G, CD40, HMGN5, CDK9, NDUFC2, RASA3, P4HA1, LRRC1, STK35, CYRIA

Column: ao0c04269_si_002.xlsx-Data_for_Figure_4A-Unnamed_1
Caption: ao0c04269_si_002.xlsx
Genes (131): SWAP70, MLEC, EVA1B, LYPLA2, PGLYRP2, RPS28, GMPS, PALM, GNAI2, H2BC3, TPD52, UBE2L3, SERPINA6, ABCE1, ASS1, SAR1B, SIRT2, PLA2G7, STARD10, NDUFS5, KRT19, PON1, CRAT, RCN3, TPM2, GALNT2, MDP1, CASP6, ACY1, TSN, MAGI3, SFXN1, MAN2B1, SRSF4, NIT2, PCMT1, DOCK6, ACTA2, SNRNP40, ARFGEF2, HIP1R, RRAS2, KIT, FMNL1, MAPT, TAPBP, MAN2A1, MXRA7, APP, PRPF6, SAR1A, NDUFV1, GSDMD, CETN2, GATAD2B, PDS5B, STXBP3, NDUFA13, CYP2S1, DNAJC3, PAFAH1B2, NUCKS1, UFL1, F9, H2AX, YARS1, RMDN2, CA8, NID2, CFP, NCSTN, DBI, UAP1, FBP1, CFB, NAGK, LMAN2, PPM1A, DCXR, RANBP2, IST1, TNNC1, SP100, PPP2R5A, RALA, PGP, CD2AP, TOMM70, STRN3, PRKACA, SELENOF, ATG7, LNPEP, PPP6R3, ALDH3A2, ALDH1B1, KHDRBS1, ARHGAP17, IPO7, SRSF5, ITIH1, SLC26A4, CNN1, GALT, C9, RPS15, EIF2A, CADM1, CLIC6, PRG2, APOA4, MOB4, ACTC1, STAG2, AHSG, TRIM56, TSLIG3B, CSNK2A1, PSMD7, SNCA, UBA6, SNRPA, ARHGEF7, NDUFS7, COPS5, ABHD14B, ALDH3A1, STT3B, GLYR1, F13A1, VPS4B

Column: ao0c04269_si_002.xlsx-Data_for_Figure_4A-Unnamed_3
Caption: ao0c04269_si_002.xlsx
Genes (1254): CPNE1, SYNE2, SOD3, PALM2AKAP2, ENO1, PSMB4, DMD, DSTN, PARP1, CAPN2, ATP2A3, PLCB3, LAMP2, NDUFA9, NUCB2, AP2M1, STK24, PODXL, RPL4, LONP1, CORO1A, PLTP, ERLIN2, PUF60, COPS4, TGFB1I1, DYNC1LI1, ALAD, GNA11, AKR1A1, TJP1, TUBA4A, PRELP, THRAP3, ILF3, FBP2, ERP44, GOLGA2, PRPF19, RPL13, HNRNPUL2, NDUFS2, HNRNPUL1, TOMM22, CA2, HNRNPK, ENG, RPN1, EPS15, TPM3, ATP5PB, MYZAP, PGLYRP1, PRDX6, FUBP1, ACO2, SCGB1A1, SF3A3, CMPK1, CAV2, CCAR2, STAT1, FGB, G3BP1, ACADS, ASAH1, H1-5, ESAM, MYH9, PYGL, AKR1B1, HNRNPM, PPP1R14A, ATP5F1A, PRDX1, RPS4X, MYH11, HSPG2, PTPRC, ITGA2, KHSRP, MYO1B, PRDX5, ROCK1, LETM1, ITGA2B, UBE2N, SAFB, DDAH2, API5, TAGLN2, SLC44A2, RAB14, RAB35, CAMK2G, COPG1, YBX1, ACADSB, PTK7, CAB39, RNH1, EHD4, PGM2, PPP1CA, COMT, BIN2, SLCO2A1, DDOST, GAPDH, PPIA, NSF, TUBB4B, CORO1B, NHERF2, ANXA3, CALM1, LAMB1, CYCS, TXN, FERMT2, EIF2S2, CLIC5, ATIC, TUBA1A, DCN, EIF3C, RPL7, VCL, TARS1, RPS13, PSMA1, NT5E, STOML2, PSMD12, RAD23B, ACTN4, ACADL, EPHX1, ATP5MK, MTHFD1, PSMC1, SEC14L2, TMPO, ARPC5, ORM1, ELAVL1, ECH1, LYN, THBS1, ELOVL1, RTCB, ICAM2, SEPTIN9, ACSL1, LGMN, CDC42EP1, PSMA3, RPS10, HUWE1, ACSF2, RPLP1, TOR1AIP1, SNX1, FLII, ADH1A, DYNLT1, SERBP1, SFXN3, PPP1R7, PLS3, SERPINF1, TWF1, CLINT1, OSTF1, UBQLN1, CP, SPTAN1, CRIP2, EFTUD2, NIBAN2, CHD4, PROS1, NPC2, PSMC2, FGG, CAV1, TOP2B, ARPC2, CEMIP2, PALLD, U2AF1, ADAM10, CD34, CAPZA2, APOH, VPS26B, ETFB, PSMA6, PARVB, DSP, H6PD, NONO, BCAP31, AZGP1, PPIB, RBBP9, NDUFB10, FMO1, GIMAP4, PACSIN2, RTN4, MYH6, XDH, CKM, RPL23, SPARCL1, ANPEP, KCTD12, ANP32E, ARHGEF1, PLSCR3, ARF1, DHX15, COPB1, PTPN6, RNPEP, SF3A1, SRL, AQP1, POR, CD93, ALDH4A1, DCTN2, EPS15L1, SCRN2, RRAS, MPRIP, DBT, ITGA3, DBNL, KNG1, MYO1C, FETUB, ACTN1, ALDH1A1, INMT, LPP, ANXA2, EIF4G1, EPB41, VDAC2, MTA2, SF3B1, BPNT1, GSN, ARPC4, IDH1, CCT8, BPIFB1, MTPN, SEPTIN7, GNAS, ESD, PAWR, EPB42, DDI2, LAMC1, PFKL, ST13, THBD, RPS12, AK1, GLOD4, MDH2, SERPIND1, TARDBP, RAB7A, CBX3, MTDH, NEBL, CXADR, FUS, COL6A1, SND1, GSTK1, TPPP3, CCT6A, KRT7, CAPN1, LAP3, PTMA, SELENOP, PURB, GPX4, GSTA4, PPP2CA, IGFALS, ACOT2, SRSF1, JUP, APEH, ADSL, DCTN1, NUCLEOLIN, TALDO1, NCEH1, NPEPL1, FABP5, GUCY1B1, DHX9, DES, PDLIM5, EEF1A1, FMO2, SNTB2, HSPA1A, BLVRA, SLC25A4, MYL7, C5, RPS23, DCPS, ATP5PD, AOC3, USP9X, DECR1, UBR4, AP2A2, RAMP2, YWHAQ, LMNB1, RPS9, RDX, TPP2, GPRC5A, CHMP4B, FTH1, LBR, SCAMP3, HSPA12B, SLMAP, COPB2, ADK, PECAM1, PARVA, ITGAM, M6PR, KRT8, RAC1, AKAP12, FARSB, RAN, ESYT2, OTUB1, RPL24, PREP, SVIL, LIMA1, PRKAR1A, AFDN, UPF1, PCBP2, SACM1L, SUCLG2, ANP32B, HNRNPL, MSN, IFITM3, NDUFS1, CAND1, CAVIN1, CLTC, MYO6, CYB5A, TRIM28, SQOR, TJP2, COX4I1, CBR1, HIP1, NUP155, DAG1, ANXA5, SMTN, MECP2, SPTB, AK3, PGM5, PURA, FH, SUPT16H, DNM1L, SHANK3, CAPRIN1, USP14, MAPK3, HNRNPA1, CA3, LCN2, PSMC5, PTGS1, SEC22B, NRP1, ATP2A2, LTA4H, RPS7, CCT5, HSPA4L, MYBBP1A, YWHAG, UQCRC1, FARP1, PAFAH1B1, OCIAD1, HSPA4, CDH5, CS, SAE1, NIPSNAP2, SRC, DNAJB11, NDUFV2, RCN1, MAL2, LIMS1, LDHA, SNRNP200, PSMD3, KANK2, EIF6, NARS1, PRPS1, SFTPA1, PPFIBP1, SYNM, HADHB, GCLC, HOPX, TMED10, CAT, PSMB3, FLOT2, PDHA1, F12, SFTPC, SAMHD1, HMGB2, SLC39A4, ADD1, HSPH1, PRKCD, VWA5A, COX5B, FGA, PGLS, LUM, ANK1, GBP1, SLC25A5, AP2B1, PRMT1, LAMP1, CD81, COX6B1, HSPB1, H1-1, GSK3B, SRI, TOR3A, CDH1, ATP5PF, LRRC59, LARS1, STT3A, NIBAN1, TKT, CAPNS1, AARS1, LAMA4, ARMC10, MAPRE1, ADSS2, PA2G4, APOA1, PPP2R1A, PRDX3, LPCAT1, SEC14L4, PDIA6, RAB6A, VAT1, EIF4H, LMNB2, AP3D1, NAGA, EPRS1, TAGLN, TUBB2A, CYB5R3, GIPC2, SOD1, CAPZB, PLXDC2, RAB10, EIF5A, TNNT2, EHD1, HARS1, SCAMP1, CANX, NAP1L1, BCAM, PGRMC1, ACTBL2, DNAJB4, ACE, HNRNPH1, PTPN11, IPO5, CLU, DDB1, BLMH, ARF5, EWSR1, XPO1, WASF2, RHOA, ARHGDIB, DLST, ACOT9, ARHGDIA, ISYNA1, NOP56, MYL6, F10, RAB5B, RAB18, RPL31, RPL23A, MYL12B, ITGA1, ARG1, PHB2, SLC25A10, HNRNPA3, IL1RAP, STX12, RAB21, GSTA3, TOP1, GSR, HADH, SORBS3, RPLP2, CAPZA1, NUDC, SMC1A, SOD2, SERPING1, CRYL1, PPP2R2A, CTNNB1, TST, PDLIM1, NAXE, PDE5A, ENTPD1, TUBB1, NACA, PITPNA, TMSB4X, HP1BP3, TFRC, FKBP1A, HSP90AB1, KPNB1, PGM1, HSPA8, SUCLG1, EIF3A, HINT1, OGDH, GSTO1, ALDH2, TWF2, H4C1, PTGIS, ITGA8, SURF4, HMGCL, DPYSL2, PSMB7, CTNNA1, MYLK, MYO1E, CYBB, FERMT3, MAOA, SMC3, ARCN1, HPX, ALYREF, MPO, MDH1, MYL4, STIP1, A2M, ANXA11, TRIM16, UGGT1, DNM2, ADRM1, AHSA1, SFTPB, OPA1, NUP93, OCLN, ICAM1, BPHL, HNRNPU, VASP, VDAC3, NR2F6, TPM1, HSP90AA1, MYH10, GNG12, ALOX15, H1-2, EEF1G, OGN, LDHB, MYH14, RPSA, AP1G1, DYNLL1, COX5A, SF3B3, NAP1L4, PYGM, RPL22, CNOT12, ITIH2, VTI1B, EIF5, AGT, PCBP1, ACTR3, ATP6V1B2, RPS16, PTMS, PGK1, WDR1, CCT2, TPP1, TNNI3, ACAT1, SCRN3, SIPA1, HADHA, NSFL1C, DPP3, RPS25, HSPA9, CNN3, FLNB, NPEPPS, CSTB, S100A9, TPD52L2, SLC4A1, EIF2S1, ROCK2, CSAD, NME1, RPL10A, PCCB, CDC42, GSTM2, CRK, RAB2A, FIS1, PAICS, PSMC3, CKB, XPNPEP1, MAPK14, ATP6V1H, TRAPPC6B, OLA1, ACTR2, LMNA, DPP4, PTGES3, ACTL6A, MYO18A, PPIC, CD47, RAB12, PLEK, EIF4A3, CCT7, H1-0, KANK3, RBM39, CRELD2, RCN2, RPS3A, GNB1, CHAD, GLUL, HRG, RPS6, NAPA, CTTNBP2NL, PPP3CA, FHL1, PLEC, SNX2, EVPL, AIFM1, ENDOD1, EML2, F11R, ACLY, SEPTIN4, DUSP3, RAP1B, YWHAH, PDAP1, OXCT1, TOM1, CTNND1, DDX3X, ARL15, PON3, STRAP, DYNC1H1, ARPC1B, GPX3, SCFD1, TCP1, CYB5B, DYNC1LI2, LUC7L2, NEDD4, PGAM1, ATP6V1A, GANAB, PFKP, SPECC1L, RPL8, TXNRD1, ECI1, TRIOBP, RANBP1, CLIC4, ZYX, TXNDC5, KRT18, COPE, EEF1B2, CLIC3, HSD17B4, AS3MT, SET, CDS2, NNT, TSPAN9, GPD2, VCP, FHOD1, ATP5F1B, EZR, PEBP1, ANXA1, RPL12, COL14A1, ACOT7, PALD1, CTSS, RPS11, SLC25A3, PRDX2, PSMB1, RTN3, CD38, BUB3, CSE1L, CDC50A, CA1, CSRP1, GNA13, PLVAP, SMARCC2, RAB11B, LTF, MTCH2, CFL1, DKC1, EIF3L, SYNE1, PDXK, SUN2, VDAC1, PCYOX1, PSMC4, GLG1, SGTA, RPL10, P4HB, PML, PSMD1, ITGA6, RPS18, ATP1B3, EFEMP1, CALR, SNU13, PDIA4, RPS27, DYNC1I2, GLO1, TRAP1, AKAP5, PPT1, PYGB, TTR, AGER, PTPA, GOT2, CKAP4, RPL5, PABPC1, SSB, SFPQ, SARNP, FLOT1, EPPK1, PSMC6, RACK1, HNRNPD, USP5, KLKB1, SF1, PRKCSH, ACTG1, RPL27A, AQP5, EIF4A1, PEPD, H1-4, TGM2, CLDN18, APOE, ALDOA, NES, SPTA1, RPL6, PTGR2, LIMCH1, SUGT1, SPR, GNG2, PSME1, CORO1C, PSMA7, PSMD5, CAMP, CALCRL, IQGAP1, EML1, SMARCA5, NDUFS8, ANXA6, PTBP1, RASIP1, BGN, SLC25A12, RARS1, RSU1, SEC31A, LSP1, GRHPR, ATP5PO, MRC2, SAMM50, RAB5C, RIGI, CTSC, S100A10, TRIM25, LASP1, ATP1B1, MCCC2, RUVBL1, ARL8B, AHCY, ADH5, SCARB2, RPS17, CAVIN2, PLIN3, RPL7A, RPS19, MYOF, HSD17B10, HSP90B1, RPL21, FKBP4, CNN2, DPYSL3, ALDH9A1, APEX1, PPP5C, EHD2, NAMPT, ILF2, CLIP1, YWHAE, SRRT, VWF, RAB1A, ETFA, GDI2, TMOD3, PC, CTSB, ALDH3B1, GBP2, PDCD6, VIM, LRRFIP1, CLIC1, TTN, RPL3, HSD17B12, COPA, RPS27A, CTSH, CAMK2D, MVP, PDLIM2, CDC37, FBLN5, UQCRFS1, IFI30, RAB8A, ARRB1, PXN, HMOX2, RPN2, CYFIP1, SCP2, HP, PHGDH, ATP2B1, ACSL5, TF, NDUFS3, CA4, EIF4E, ARL6IP5, SKP1, RAB5A, LCP1, DNPEP, SERPINH1, CAP1, PRKAR2A, GSTP1, HNRNPF, MAOB, TNPO1, TUFM, ABRAXAS2, HSPE1, ATP5MG, IDH3G, EPS8L2, RUVBL2, LRPPRC, BCAT2, LGALS1, PSMA5, TNS3, PPA1, MT-CO2, EIF3B, TMEM43, GNAO1, HNRNPA2B1, SELENBP1, TMOD1, SEC23A, HDGF, ANXA7, PSME2, S100A8, CD9, MARCKS, VAPA, FARSA, GLUD1, SRSF2, NPM1, DHRS1, RBMX, SRSF3, HACD3, S100A13, RAP1A, EEA1, FN1, KIF5B, CNDP2, VTN, TUBB, RPL30, SNAP23, PGRMC2, DLAT, DDX21, NISCH, AFM, EPB41L5, CTSD, RPL18, AMBP, ASPH, ACSL4, UBA1, UQCRC2, TPI1, HSPA5, GMFB, PPL, YWHAZ, RPL28, RPL11, TSPAN8, S100A11, VAMP3, PEF1, KANK4, LYPLA1, SERPINC1, SNX5, HEXB, FASN, H3C2, ACADVL, EEF1D, KARS1, DPEP1, PCCA, DNAJA2, VARS1, PGD, DDX5, EPX, SORBS1, CPNE3, RBBP4, ABCD3, ARHGAP1, FAM120A, TLN2, EIF3E, STXBP1, IDH2, RPS5, RPL13A, HMGB1, BASP1, HPCAL1, PTBP3, NAPSA, SEC13, MACF1, PSMB8, RPL18A, SYPL1, PDS5A, PRPF8, ETFDH, IMMT, NAXD, QDPR, GOT1, EIF3D, RHOG, SDHB, YWHAB, ANKFY1, HOOK3, UBA52, GDI1, UGP2, PSMD2, PPA2, NME2, TPM4, HPRT1, SDHA, CD44, CAVIN3, FBLN1, VPS13C, PAK2, MPST, VPS35, BLVRB, RAB1B, LXN, NOP58, UBE2D2, UQCRB, SH3BGRL, ADPGK, CAST, PFN1, ME1, ATL3, CGN, APOOL, HSD11B1, RPL29, HYOU1, IFIT3, PKM, HDLBP, RRBP1, RPS3, PPP1CB, SLC3A2, JCAD, LGALS3BP, IDH3A, MATR3, GPI, CYRIB, DARS1, SCAMP2, NMT1, CTTN, PSMB2, GUCY1A1, STXBP2, HK1, PDHB, GPX1, GNAQ, HIBADH, AP1B1, RPL17, ANP32A, USO1, RPS8, LRP1, APMAP, SEPTIN11, PDCD6IP, ECE1, PNP, EIF1, PSMD11, PSMD13, PARK7, SYNCRIP, SCN2A, C3, ATP1A1, HIBCH, EEF2, GSTM1, CFH, SEC61B, ESYT1, CCT4, PTGFRN, ALDH5A1, MCAM, MFAP4, PDIA3, SERPINA10, CALU, EIF4B, PPID, RPLP0, DLD, EPN2, NUCB1, CD36, FBL, ACSS1, DNAJC5, GSS, FLNA, ACTR1A, HSPD1, SCRN1, SERPINB6, TIMM50, PSMD4, PSIP1, RPS2, GYG1, HNRNPAB, SPTBN1, CFD, SLK, ALCAM, PSMA4, RPL9, DDX39B, TPR, ALDH6A1, HNRNPC, STAT3, DIAPH1, ERH, TLN1, PLXNB2, RPL26, MPP1, PSAP, SSR4, NID1, AP2A1, EPCAM, TUBA1B, PHB1, PRPSAP1, ALB, MAP4, ARPC3, ILK, PICALM, MAP2K1, SLC25A11, LGALS3, OAT, UQCRH, ERP29, RBP4, WARS1, GNAI3, ENPEP, ADD3, UQCRQ, ANXA4, CCT3, FCHO2

Column: ao0c04269_si_002.xlsx-Data_for_Figure_4A-Unnamed_5
Caption: ao0c04269_si_002.xlsx
Genes (334): IAH1, DHX29, BAZ1B, SNRPA1, LPCAT2, NHP2, UBA2, PEA15, IGFBP7, KRAS, PLPBP, TRA2B, AGO2, PPP1R21, HGFAC, HSDL2, SLC25A35, BAX, REEP5, ELOB, AGAP1, LYVE1, KIAA1217, GIMAP8, SLC29A1, AIP, GLRX3, SYNPO2, STX4, RPL15, C1QBP, REG3G, SPTLC2, APRT, CYRIA, RAD23A, CD151, SPECC1, SEPTIN8, NUP35, RPS6KA3, KLC1, PCNA, ADH7, STK4, ACO1, SNRPF, COL4A2, PSMA2, ETF1, LZTFL1, COTL1, SLC34A2, HSD17B11, ABI1, COL18A1, GMPPB, PRPS2, OPLAH, DYNLL2, ALPL, DDAH1, ADAM9, ARL3, XRN2, NPLOC4, NCKAP1, RPL19, MME, NPC1, SNRPD3, CLTA, GNB2, NR1D1, BAG5, RANGAP1, CGNL1, NPNT, PALS1, RPL32, MACROH2A1, MIF, PPM1F, ASL, DPM1, G3BP2, SH3BGRL3, VAMP8, ERAP1, PF4, ITGB2, DAPK2, FBN1, BAK1, ACADM, CFL2, PMPCB, CACNA2D1, CDKN2AIP, AGPS, GNG5, CTSZ, ACOX3, MTMR6, UBE2K, CAPG, EIF3I, CHI3L1, YES1, IARS1, AACS, RAD21, ANK3, SPON1, PPP1R12B, ARHGEF17, ARF6, RPL34, MAPK1, UBE2V1, GALK1, HEBP1, RAP2A, CHIA, SSRP1, CSRP3, DEK, NDUFB7, PITRM1, CFI, NPTN, LAMB2, CLTB, CBX1, TM9SF2, JAK1, PLCB1, GFPT1, HNRNPH2, TMX1, EVL, MMUT, GAP43, MRC1, PLBD1, IDE, MFGE8, B2M, LAMTOR1, SCRIB, METAP2, USP7, PTPN12, BABAM2, MGLL, STX3, AHCYL1, APCS, C4B, DDRGK1, SPAG9, UAP1L1, STEAP3, RPS14, COPS2, SUCLA2, GSTT1, SERPINF2, FDPS, PDCD10, GSTZ1, ASPN, COPZ1, TTLL12, PFDN5, MB, ATP6V1C1, WFDC2, RPL35A, MYO1F, ATP6V1E1, SEPTIN10, HYI, GLS, IGF2R, EPB41L2, ATP6V1G1, SUN1, CENPV, LACTB2, TXNL1, PSPC1, LGALS9, SF3A2, PDCD4, PLCD1, TCEA1, ARHGAP45, PDHX, PRP4K, STMN1, SBDS, CYP4B1, AGRN, ACOT8, CAD, SEC23B, EIF4G3, ERC1, GNPDA1, GDA, CRYAB, TPT1, EXOC1, RPL35, EIF3F, DAZAP1, GART, USP47, ACBD3, RENBP, DYNLRB1, ACTR1B, MYG1, SLC1A4, A1BG, PLSCR1, PLS1, HSPA12A, RPL14, ATP6V0A1, TOM1L2, AK2, CPSF6, SNTB1, VAPB, ELMO1, NIPSNAP3B, PRAF2, ACAD9, STEAP4, SSR1, CYC1, EIF3M, PPM1B, CD40, COBLL1, PIGR, NQO2, ARHGAP25, PTK2, RAC2, SLC1A5, PRKAR2B, CTSA, SRSF7, RPL27, TMPO, PSMD14, NEK9, PSMB10, ISOC1, SRM, SRP54, CDC42BPG, AKR7A2, DDX1, PYCR2, PSAT1, DHRS4, LMAN1, DTX3L, PPP2R5C, MYO1D, TUBB6, MOGS, ATG3, SFN, STOM, AGA, GALM, GBP4, GORASP2, AKT1, RFTN1, OGT, GSTT2, TAP1, ATP1A2, TMED4, FADD, ACTB, CSPG4, MPC2, NT5C, SMAP1, SEC23IP, STIM1, ALDH1L1, RPS21, U2AF2, MCCC1, SEC11A, FAH, CLEC3B, NSDHL, RBP1, CLPTM1, EHD3, COLEC12, PLPP3, CEP250, SFTPD, TNS2, PLCG2, CDC42BPB, MYBPHL, DNAJC10, UGT1A6, AP1M1, CSNK2B, HAGH, CLCA1, MUC4, ENO3, RAB8B, HDAC1, ARHGEF12, GCLM, AASS, GPD1, DOCK9, DNAJA1, ERGIC1

Column: ao0c04269_si_002.xlsx-Data_for_Figure_4E-Unnamed_1
Caption: ao0c04269_si_002.xlsx
Genes (23): GPX4, AKAP5, TMED2, FBN1, CAST, DOCK9, AGFG1, SPCS2, ATL2, PLD3, HGS, TMOD1, DDT, NCF4, FABP4, UCHL3, UQCRC1, NDUFA8, ACTB, PSMD6, NHP2, CAVIN2, ZYX

Column: ao0c04269_si_002.xlsx-Data_for_Figure_4E-Unnamed_3
Caption: ao0c04269_si_002.xlsx
Genes (357): GSTP1, ITIH3, CHIA, PRPF40A, FGG, KNG1, TPM1, STIP1, VCL, EEF2, OGN, FAH, SLC25A24, CDC37, ACTN4, CAPZB, APOH, KPNB1, SLC12A2, CNN2, DDX6, SNX2, NAXE, SRP68, C4B, SELENBP1, IDH1, YWHAQ, ITGB2, CLU, NME2, ACAP2, GNAI2, PAFAH1B1, ADH1A, PPA1, NAE1, SOAT1, RPL36, C3, PPIA, CR1L, HSPB1, F2, UBE2V1, INMT, SERPINC1, WARS1, CLCA1, MDH2, CPQ, GDI2, APEH, ANXA2, NPEPPS, ACTN2, ALB, HCFC1, TGM2, TXNRD1, PGM3, BCAM, ISOC1, RPL14, GSTM1, CNDP2, YWHAZ, ATP6V1A, HSPA8, CHCHD3, MAPK1, ACTBL2, GSTA3, GSR, ESD, ACAA2, ANXA5, HINT1, GOT1, PAFAH1B2, TAGLN2, ARHGDIA, NAXD, PSME1, TMCC2, LTA4H, HMGB1, GLO1, LGALS3BP, FGB, TUBB, SLC25A1, FLNA, LAP3, COPS3, PDCD6IP, MYADM, ADK, PPP3CA, CPN2, PSMA3, PPP1R12A, PPP2CA, ENO1, TUBB4B, PTMA, PRDX1, PPP2R1A, SPR, GPI, ATIC, PTGR1, CAT, SCGB1A1, SERPINA6, IARS2, CSF1R, SFTPD, FGF1, FN1, ACTN1, PTMS, VCP, CHI3L1, KIF5B, NIBAN2, PDCD5, ARHGEF2, GC, GALK1, PRDX6, PDXK, PREP, PSMA4, TPPP3, BPGM, TALDO1, RALB, WFDC2, HSP90AB1, ACLY, YWHAG, PSMB1, SCN2A, PTGES3, DPYSL2, MYL9, SERPINB6, HP, GSTO1, ATP8A1, ARHGAP1, SFTPB, CRIP2, ACIN1, SOD1, ITGAV, P4HB, CFL1, DUSP3, CLIC1, PPP1R7, FBLN5, EML2, UBA1, PCBP1, PGAM1, ABHD14B, HSP90AA1, ECM1, UAP1L1, EZR, PLG, MYH9, CA2, ATP6V0D1, LUM, WDR1, HOMER3, ATP5F1C, STX7, PSMA6, ALDOA, ENPEP, LTF, CLEC14A, RAB1A, CRIP1, FHL1, LDHA, QSOX1, NHERF1, CLIC3, BPIFA1, HNRNPK, TMED9, EIF5A, CALM1, PFN1, ME1, FASN, MAPK3, SFTPA1, KTN1, GAPDH, DSTN, CST3, ADH5, RAN, TPI1, ST13, APOA4, PDIA3, FKBP1A, HPX, ATP5F1B, IMPA1, ATP5MF, NDUFV1, POSTN, RAC1, EFEMP1, GSTM2, SRPRB, MDH1, MTARC2, TTR, TPM3, YWHAE, ANP32A, GPX1, PGK1, CAP1, PYGB, LDHB, PPM1A, PKM, YWHAH, PLIN3, DBI, IQGAP1, SAMHD1, RPRD1B, PRDX5, GPX3, CDC42, SPARCL1, ALDH7A1, PABPC1, ARF1, SPP1, PRDX2, PLS3, CES1, NRP1, CLIC4, PIGR, CAPG, NDUFA10, SNX1, MACROH2A2, PGD, RNH1, GSTA4, PNP, CSRP1, APOE, CAPZA2, HSPA4, PRX, RHOA, RAI14, SWAP70, GDI1, ANXA1, COX6C, AKR1A1, MRC1, ALCAM, ECI2, CP, MAP4, PATJ, CORO1B, VWA5A, AGER, PGLS, ICAM1, CAPN2, TXN, DDX17, LIFR, TUBA1B, SH3BGRL, PSMA7, ACTR3, OTUB1, COXFA4, IVD, CPT2, ANXA3, CLIC5, CFH, ALDH2, CBR1, AHSG, OSTF1, ALAD, PEBP1, ITGB1, GLOD4, YWHAB, GYG1, AKR1B1, TLN1, SRRM2, LCP1, TKT, ALDH1A1, GSTT1, DBNL, PSME2, DAD1, CORO1C, SPON1, PTPA, EHD2, PPP1CC, ITIH4, SORT1, AHCY, USP5, DPP3, MYL6, EEF1A1, PGM1, MSN, GSN, CPNE1, FGA, NAP1L1, APOA1, SLC16A1, TPM4, NAP1L4, CKB, HSPA5, FKBP4, A2M, EIF3H, PMM2, TF, RPS15A, SOD3, MPST, PARK7, CORO7

Column: ao0c04269_si_002.xlsx-Data_for_Figure_4E-Unnamed_5
Caption: ao0c04269_si_002.xlsx
Genes (298): AKT1, TAGLN, PON1, LRRC47, PCCA, CMPK1, SRI, ATP5F1A, CTNNA1, ALDH9A1, ACO1, ANPEP, LRRC1, KRT19, SEC23B, SEC31A, BASP1, DCTN1, ACOX1, PRRC1, XDH, PSMB7, CS, PLP2, VAPB, CYRIB, NR2F6, LAMA5, DYNC1I2, PPP1CB, IDH2, ME2, PSMB6, EEF1G, GART, PDLIM7, ACTR1A, HNRNPU, VIM, EIF4H, ARPC3, HEXA, NEBL, RSU1, NCKAP1, HDHD2, AACS, RAB11B, MPI, CACNA2D1, AGK, ARPC5L, CD36, MAPRE2, DYNC1H1, HSPA1A, SGTA, AGAP1, H4C1, EEF1B2, CCT7, PSMA1, CKMT2, NUP210, SPTBN1, HSPH1, PSMA5, ACOT8, RARS1, HNRNPA0, CRLF3, ACTR2, MGST1, RAB27B, SPTAN1, MYLK, CAPNS1, CCT4, AIMP2, ACTC1, VPS26A, PSMB8, PSMC3, XPO7, ARPC4, USP14, RAB5C, S100A11, FABP5, NDUFA12, TPT1, PA2G4, SLC25A20, PDIA6, ARHGDIB, ACP1, AGA, RACK1, SNX6, RPS24, TXNDC5, PSAT1, APCS, ATP6V1B2, CD177, DDX1, HPRT1, NUDC, PARVA, VAC14, MYH14, EIF3G, PDIA4, MYOF, HNRNPL, CALR, GBP2, SKP1, AIP, IGBP1, ACADL, LRPAP1, COX7A2, EIF2S1, ABRACL, JCHAIN, PSMB4, STRAP, DNPEP, HSPA4L, EPS8L2, MAP1S, CTSD, LCN2, CCT6A, EHD1, ANXA6, PGM2, ARF4, CFI, CTSS, VPS35, TLN2, PSMC2, PSMB2, RBP4, VARS1, ACOX3, RANBP1, IPO5, ATP5F1D, ARCN1, RAC2, COPG1, CNPY2, CDC5L, GLUD1, ABLIM1, AP2B1, CAPN1, TARS1, VAT1, HSD17B11, ERGIC1, ACO2, H1-4, HSPD1, SEPTIN7, COPS4, CTSB, EPRS1, ATP6V1H, MACROH2A1, DTNA, PFKL, MTCH1, PSMD13, PLAA, ACACA, MYL3, CCT3, TUBA1A, ECI1, CCT2, CD82, HYOU1, CCT5, C1orf116, ANXA7, AASS, DNM2, NAGA, GDA, SNX3, BLVRB, ILK, ACADM, EPB41L2, AK2, RAB7A, RPSA, GLRX3, RAP1B, TPD52L2, CBX5, CDH13, GNB2, CFB, HMGN2, MYO1C, CLTC, NACA, S100A8, HNRNPD, EPX, DPYSL3, NUDT21, GOT2, MVP, PSMB3, CORO1A, PSMA2, NT5C, GBP1, CYFIP1, RPS3, SYNCRIP, CARMIL1, CAND1, EEF1D, PAK2, CSK, HSP90B1, EIF4A1, AGRN, DOCK2, NSFL1C, CTSH, DCTN2, DDB1, GPS1, TXNL1, DNAJA1, SEC23A, HNRNPAB, EDC4, ARPC2, LYPLA1, LRRFIP1, BLMH, DEK, ALDH3A2, ASL, ECHS1, PSMD11, SEPTIN10, MYH11, EIF6, CYC1, SCIN, NPNT, PSMD5, DDX39B, PPP1R12C, FDPS, HK1, CCT8, RALY, IRGM, S100A9, PSMC4, PPP2R2A, GUSB, LGALS3, COTL1, SND1, HNRNPF, PTPN6, MME, ANXA4, TCP1, PCBP2, ATP1A1, SUCLA2, LTBP4, ARPC1B, ADSL, AK1, HNRNPA3, AARS1, LMOD1, PCK2, SSR1, RPLP0, CPB2, ISYNA1, C8G, DIAPH1

Column: ao0c04269.nxml--name
Caption: not affect the number of interactions for seed protein nodes that originated from BALF (**Table 3**)  Network Complexity Does Not Change When Combining the BALF and Lung Tissue Datasets That Are Uniquely Altered after HDM ExposureanameSPTBN1RPS3HNRNPABPSMA5PSMB2
Genes (8): LAP3, NR2F6, CAPG, GSTM1, LCP1, WDR1, CRIP2, CLCA1

Column: ao0c04269.nxml--Unnamed_2
Genes (5): SPTBN1, PSMB2, RPS3, HNRNPAB, PSMA5
